Paper: PMC11825117
Gene lists read by software from the paper's tables and supplementary files (Rummagene). Names were converted to human gene symbols, whatever the organism studied; row order is not kept.

Column: cep-2024-01585-Supplementary-material-2.csv--Unnamed_0
Genes (670): GSN NPC1 ZFP36L1 HLA-B SH3BGRL3 HIF1A SKIL SGMS1 MT-CO2 TMSB4X ALDH1A3 ANGPTL4 KRT18 H4C3 OSER1 CDC42EP1 LPO TCN1 IL19 DSP IER5 CD55 S100A8 AKR1C3 NFKBIZ HSPA1A SAT1 ARID5B EHF H2BC18 TMPRSS2 FBXO32 CALM2 IL7R ATF3 ZFAND5 YWHAH UBC LIMS1 SVIL VIM ZFAND2A CD14 SREBF1 H2AC6 TMEM165 LRRFIP1 HSP90B1 H4C5 SOX10 FMO5 STAC2 RSRC2 ETS2 MARCKS AREG TRPM4 GBP2 OSBPL9 STK40 CLCA4 TNFAIP3 CRYAB METRNL LSR CRABP2 SRSF5 TYMP KIF5B CHKA KRT19 LZTS2 PLEKHF1 KCNN4 LY6D ATP1B1 TNFRSF11B SNX9 MT-ND4L ZBTB43 KLF3 FGFBP1 MAPK6 BCL10 ELF3 ERF RAD21 BDP1 MYH9 KLF13 OTUD1 PTMS RBBP6 PHF3 SLC25A37 CLDN7 LDLR MCL1 SLC3A2 PLSCR1 CCDC71L SYTL2 INSR GALE KTN1 DNAJB11 ITGB4 KRT71 RPGR ARHGEF38 EEIG1 GADD45B ZNF292 SBNO2 CD44 ARHGAP27 HES1 ARID5A TFAP2A DNAJA4 CD9 DSC2 CHD4 ARHGAP10 PPIF SFRP1 CDC42EP4 LMNA IFNGR1 BCAR1 KRT81 FOS ZBTB16 NCOA7 HLA-DRB1 HLA-DPA1 UBB DEGS1 GADD45G IFT25 PER1 H1-4 EEA1 MT1E TP53BP2 KRT8 JUP MAP1S NR1D1 RORA DNAJB9 PIK3R1 HYPK CNOT12 ARF4 GPRC5C TLR1 NIPBL NFKBIA MT-ND1 ARHGAP5 MGAT1 UACA CDV3 RICTOR ABHD11 CPEB4 AHNAK NR1D2 SMS JUND GADD45A THBD UBE2H PELI1 LGALS3 PLEKHG3 MEAF6 N4BP2L2 NABP1 VMP1 JUN CITED4 TAF1D PPP1R15A TRIB1 G0S2 HMGA1 NINJ1 TNFSF10 CSRNP1 TINAGL1 NEDD9 H2BC5 B3GNT7 SLPI SESTD1 RAP2B CITED2 HLA-DRA FKBP5 TMC5 FGFR1 ACTB WEE1 SLC29A1 CXCL2 PAWR MFHAS1 CLMN BRD2 GABARAPL1 GPNMB MT-ND4 TNRC6B LDHA WTAP ARID4B KLK6 H1-2 BAZ1A LIMA1 PTMA LPIN1 PDCD4 ACSL3 RGCC AKIRIN2 NUPR1 CD58 MT2A CXCL3 DAPK3 ZFP36 PPP1R10 LIPH PLCG2 MT-ND2 CTSV CLDN4 XBP1 CHORDC1 SON RSF1 CRIP2 ARL4A SLC5A3 ADRB2 TANK TIMP1 VEGFA S100A9 SOD2 ENAH IL34 ARID4A FAM53C MT-CO3 ZBTB10 VASN PXDC1 HLA-DPB1 USP54 S100A11 SLC30A2 RPS6KA5 RHOB PPL MACF1 HSPB1 CASZ1 REL ZC3H12A EIF5 PNRC2 WWTR1 SPNS2 AQP3 SRRM2 RUNX1 TUBA4A DDX5 BTG2 AKAP9 HLA-A DUSP1 FRAT2 SLC43A2 CDKN1A IER2 SWAP70 BAZ2B SPTBN1 CBX4 UBE2K CEBPD CDKN1B GLUL RORC ZBTB7B APLP2 MT-CO1 HMOX1 TXNIP CEBPB CNKSR3 VPS37B SPATC1L OCLN TNFRSF12A GC DAAM1 ARF6 ZFP36L2 FOSB IER3 ZMYM5 DAPP1 H1-10 IRF2BP2 TSC22D1 WSB1 ZC3H13 EHD4 ITPKC SH3BP5 PTPN14 CLDN1 IRF7 CTSB DDIT4 SPATA2L MT-ND3 SOX4 TSC22D3 FNBP1L SDC4 PMEPA1 GRN ANXA2 MAFK PER2 ACTG1 GOLGB1 GPAT3 ODAM MGAT4B MXD1 LURAP1L LRRFIP2 PLK2 GOLGA4 CTSD MYC CSNK1D NEDD4L SPINT1 PIK3IP1 ARC PDK4 TCF7L2 MGP RASAL2 MT-CYB KLF6 SAV1 TXNRD1 MUCL1 SFN CHI3L1 ID4 SPATA13 MT-ND5 ISG20 DDIT3 DDX3X CFL2 RNF19A TM4SF1 PHLDA1 MT1M MT1G H2AZ1 RHPN2 CPA4 USP53 MAFG FXYD5 FTL ANXA1 PLEKHH3 CLDN12 GNA15 NFIL3 SLK TRIM56 RB1CC1 MKNK2 ACTN4 TRIM47 SOX9 KLF9 PRSS8 SLC38A1 PARD6B SYNE2 BRIX1 DYNC1H1 SERTAD1 LITAF IRX2 FDCSP SDCBP2 CLDN3 GSTO1 MAFF MT1F N4BP3 HNRNPH3 KRT7 TTC9 KLF4 CRABP1 NET1 HSPD1 GATA3 CLK1 KMT2E TOB1 HSPA6 EGR1 TPM4 SLC2A1 RGS10 BCL6 ITGA2 SUCO SPTSSA MAP1B CHI3L2 TRAF4 MAST4 HERPUD1 MBP H3-3B GABRE SERTAD3 THRSP ARRDC2 BIRC3 SLC38A2 ANKRD12 REST CXCL1 RHOU CXCL8 MIDEAS ZCCHC2 SQSTM1 CDH1 LRRC8A RSRP1 AKAP13 TAGLN2 PNISR SLFN5 BRINP1 H4C8 DUSP8 RAP1B PNRC1 TMOD1 PRRC2C RASSF1 ATP1A1 LRG1 YWHAZ ZBTB38 F3 DUSP11 MED24 KDM6B ZNF107 JUNB ZBTB2 ITGA6 ARHGAP29 YTHDC1 SERTAD2 RASA2 UBALD2 FUT3 PLP2 ERRFI1 RASEF IL6R IQGAP1 SACK1F SFPQ NAMPT ERN1 PLA2G4C S100A10 H1-0 PPIG OVOL1 HSP90AA1 DUSP4 IGF2BP2 CARHSP1 ELL2 DSG2 ANKRD11 RAB11FIP1 FOXC1 HES4 IVNS1ABP LMTK3 IRF1 TUBB DAPK2 TUBB4B SLC30A1 ABHD5 SRSF3 IRS2 PNPLA2 ITGB6 ERBB3 MAFB GLRX CLIP1 NFIC ANXA3 PLAUR ARHGAP26 EIF3A CCNL1 USP12 AEN TMEM163 S100A16 ITM2A RIPK4 SRSF7 ZNF281 ARRDC3 CMTM7 PLK3 TRA2B KLF5 KDM5B EFNA1 CX3CL1 ZBTB20 DNAJA1 PRRG4 PLEKHA5 DNAJB4 KRT15 CLN8 C1orf198 SAA1 KLHDC8B NFIB CALML5 PTHLH TGIF1 PHLDA2 RELB CFLAR KRR1 CLU TACSTD2 MAPRE2 MAP7D1 TFCP2L1 BTG1 LSS ATL2 KMT2A PIM3 SLTM TIFA NFE2L2 HNRNPDL SGK1 BHLHE40 RBMS1 NR4A1 MT1X CDKN1C DNAJB1 TSC22D2 ZBTB7A TUBA1C OGFRL1 SULT2B1 EPC1 CNTFR FADS3 GGNBP2 HSPA5 BBC3 CD74 CGN HAPSTR1 CST3 RBM25 NDRG1 CLK4 TLE1 MT-ATP6 CREBRF DEFB1 KCNK6 HLA-DQB1 IL32 GRB7 RHOV PRPF38B HSPA1B FAM43A PURA CEBPG JMJD1C KLHL21 DYNC1LI2 CDKN2AIP MPZL2 PCBP1 IFRD1 MAP1LC3B KLF15 ZMYND8 DUSP14 TJP1 ANKRD37 CHD9 S100A6 H1-3 LMO4 KIF13B EZR TLR2 MAP2K3 CAPG CHD2 RARA LGALSL IER5L CEACAM1 CH25H FOXO3 CDCP1 MIDN KRT80 MYO6 SERPINH1 MCAM HSPH1 PERP HMGCS1 CASP3 DDX51 UBE2B WAC RASD1 TUBA1A INSIG1

Column: cep-2024-01585-Supplementary-material-2.csv--gene
Genes (659): ELF3 LSS HMOX1 REST SLC25A37 HSPA5 GSN CRABP1 IQGAP1 HES4 SLC38A2 PIK3IP1 MT-ND4L CDC42EP1 RNF19A WWTR1 ACTN4 ADRB2 WAC TCN1 SREBF1 TRIM47 G0S2 ERF CDKN1A TLE1 IL32 RASSF1 ANKRD37 ABHD5 ARID5B SYTL2 GOLGB1 HLA-A CPEB4 WTAP ARID4A KMT2A CTSD AKIRIN2 S100A8 SPATA2L H1-2 EEIG1 NDRG1 UBC CPA4 CDC42EP4 RASAL2 LDHA NFIB ZC3H13 KLF13 TLR1 SESTD1 RHOB MARCKS IL34 SPINT1 TNFSF10 CHD2 CEACAM1 SPATC1L SLC30A1 DDX3X MEAF6 MT-ND4 TAF1D RBBP6 NEDD9 KIF13B CXCL1 ANXA2 DSG2 KRT7 IFNGR1 NET1 ZFAND2A CITED4 MAFK SH3BP5 DSC2 TTC9 DAPK3 RARA PLA2G4C DAAM1 RPS6KA5 LRRC8A CCDC71L KLF15 SLC5A3 UACA PLSCR1 DNAJB1 PPP1R10 RICTOR CDKN1C UBE2B PHLDA1 FOXO3 DEFB1 TOB1 H4C8 KDM5B KIF5B FMO5 MAFF CNKSR3 ZNF292 DUSP4 CLDN4 GABARAPL1 MT-CO3 H3-3B MT1F ITGB4 RGS10 RBMS1 HMGCS1 YWHAZ PHLDA2 RGCC AHNAK TNFAIP3 CASP3 PLP2 RSRP1 STAC2 JUP BRINP1 DEGS1 CAPG HSPA1A MAST4 TRA2B CRYAB CBX4 SOX9 KLF9 RAB11FIP1 ATL2 CLDN1 FTL NR1D1 VMP1 S100A6 LZTS2 TMEM165 KLF6 JMJD1C NUPR1 USP12 SAV1 DUSP1 ZBTB16 SBNO2 BTG2 ERN1 SRSF7 PLEKHG3 VEGFA ARHGEF38 IER3 KLF3 LIMS1 BAZ2B SRSF3 BCAR1 CHKA ZFP36 SH3BGRL3 GRN RIPK4 IRF1 NIPBL DAPK2 N4BP3 MGAT1 DSP OGFRL1 SKIL LRRFIP1 CLK4 ZBTB2 CLMN NR1D2 MKNK2 BCL10 ID4 LPO ARC KRR1 ZMYM5 TAGLN2 LRRFIP2 ZBTB38 AKAP13 USP53 GPAT3 UBB MFHAS1 SAA1 DDIT3 DYNC1H1 TINAGL1 MCAM ARHGAP29 PRRC2C TNFRSF12A TMC5 IGF2BP2 CST3 CDKN1B GLRX RAP1B ARL4A HLA-DPA1 BBC3 GRB7 NPC1 LIMA1 RASD1 PLEKHH3 FUT3 UBALD2 TFAP2A GADD45G KDM6B ATP1A1 SPTSSA DUSP8 PHF3 SLC38A1 MAP7D1 CALM2 FADS3 MAP1LC3B ANXA1 PCBP1 HMGA1 HAPSTR1 HNRNPH3 TFCP2L1 SLC29A1 RAD21 GGNBP2 GADD45A CD55 LITAF YTHDC1 FOS KLK6 MACF1 TMSB4X PELI1 HSPD1 MT1G CDH1 ARHGAP5 SUCO LPIN1 ODAM EIF5 IVNS1ABP INSR ANKRD11 ANGPTL4 GOLGA4 HSPH1 FGFBP1 AKAP9 RBM25 KRT80 THRSP BRIX1 MUCL1 SQSTM1 NFKBIZ IL19 H1-10 RAP2B TMOD1 CTSV TXNIP TLR2 TUBB ZNF281 FRAT2 KCNK6 CDV3 MCL1 NAMPT MT-ND3 PIK3R1 MT-CYB FXYD5 CLU SULT2B1 MT1X TRPM4 H1-4 H4C3 TNFRSF11B CD74 EEA1 RHOV ALDH1A3 MT-CO2 CLIP1 ZBTB20 DNAJA4 CD14 HLA-DRA MBP RHOU H1-3 NFKBIA NEDD4L LY6D HNRNPDL SLPI RUNX1 ZFAND5 C1orf198 H2BC18 OTUD1 SVIL MT1E KLHL21 HSPA1B LMNA SPATA13 FBXO32 LDLR GATA3 ARHGAP27 TYMP LURAP1L PPIF BIRC3 NFIC MYC ZBTB7B TIMP1 TM4SF1 TRAF4 ITGA6 PNRC1 F3 INSIG1 ERBB3 LRG1 KLF4 ZBTB7A PNISR FAM43A CALML5 LGALS3 CEBPD STK40 B3GNT7 TIFA ARF6 DAPP1 SWAP70 OCLN PURA ABHD11 CXCL2 ISG20 ARF4 EHF PRSS8 RB1CC1 PTHLH MT1M DDIT4 LGALSL PMEPA1 METRNL WSB1 CEBPG OSER1 CLCA4 ARHGAP10 RSRC2 MAP2K3 ITPKC BAZ1A RORA KMT2E LSR PLK3 KRT19 MAPK6 TRIB1 MT-ND5 PTMA SACK1F H2AZ1 H2BC5 TCF7L2 CFL2 PLEKHF1 IL6R HLA-DPB1 PNPLA2 HERPUD1 FDCSP RORC IRS2 CEBPB SERPINH1 OVOL1 S100A16 SOX4 ARRDC2 EIF3A CLN8 ZC3H12A VASN HLA-DQB1 SYNE2 CXCL3 KTN1 CD9 FAM53C KRT15 HLA-B NFE2L2 TMPRSS2 SFN AKR1C3 CSRNP1 ELL2 CRIP2 NCOA7 XBP1 TUBA4A JUN LMO4 SFPQ ZBTB43 DYNC1LI2 CXCL8 MYO6 CLK1 SLFN5 MGAT4B CLDN7 CH25H CD44 IRF2BP2 IRX2 ATF3 CNTFR NR4A1 SLC30A2 EGR1 DNAJB4 CSNK1D PLCG2 GPRC5C SPNS2 HSP90AA1 MAFG IER5L MPZL2 ZBTB10 PRRG4 SERTAD2 ZMYND8 ERRFI1 MT-CO1 MGP AEN S100A9 JUND ZFP36L1 TRIM56 CARHSP1 ACTB TJP1 CLDN12 HSP90B1 H2AC6 NINJ1 CNOT12 ARRDC3 IFRD1 ATP1B1 AQP3 GNA15 MIDN YWHAH S100A11 RASA2 HES1 GPNMB IL7R TSC22D1 DDX5 SLC3A2 SERTAD1 KCNN4 ARID4B SLTM VIM PERP DNAJA1 BRD2 CHORDC1 CHI3L2 CITED2 SGK1 GSTO1 ENAH ETS2 MXD1 BDP1 NABP1 CTSB PLEKHA5 ACSL3 CASZ1 TXNRD1 TGIF1 HLA-DRB1 MT2A ZFP36L2 MAPRE2 EPC1 SDC4 S100A10 SOX10 JUNB RHPN2 SLC43A2 CD58 PLAUR EZR TUBA1C SMS KRT8 PARD6B BTG1 REL ANXA3 DNAJB9 PLK2 ITGB6 GABRE PPP1R15A HIF1A KLF5 RSF1 GALE SLK ITM2A PDK4 TP53BP2 N4BP2L2 FOXC1 GLUL PPIG CX3CL1 APLP2 CRABP2 SAT1 CDKN2AIP TUBB4B TPM4 PTPN14 MT-ATP6 PNRC2 HSPB1 PXDC1 IRF7 TSC22D2 ANKRD12 CCNL1 CDCP1 AREG CHD9 RASEF IER5 PER1 SRSF5 DUSP14 PPL SFRP1 GBP2 UBE2H SPTBN1 KRT18 ARID5A FOSB H1-0 ARHGAP26 HYPK MT-ND2 MT-ND1 VPS37B SDCBP2 ITGA2 SERTAD3 FKBP5 MAFB IER2 NFIL3 WEE1 MED24 SNX9 GC TANK LIPH ACTG1 CREBRF EFNA1 CHI3L1 SOD2 H4C5 PTMS TUBA1A TSC22D3 BCL6 MAP1S ZCCHC2 KLHDC8B RELB CHD4 MAP1B ZNF107 TACSTD2 HSPA6 MYH9 PRPF38B SRRM2 CGN PIM3 GADD45B PAWR CMTM7 OSBPL9 USP54 FNBP1L FGFR1 SON RPGR TNRC6B CLDN3 MIDEAS PER2 PDCD4 CFLAR EHD4 BHLHE40 SLC2A1

Column: cep-2024-01585-Supplementary-material-4.csv--Unnamed_0
Genes (936): TXNDC17 REL HMGN2 CREM NR4A2 IFI27 SCO2 LRG1 GPNMB TM4SF19 FDX1 JCHAIN XAF1 ATP5F1E SH3BGRL3 SERPINB11 FCGR3A THBS1 PTMS APOL3 CD3E RNASE2 TFRC APOBEC3C SNAPC1 HEBP1 TUBB6 RNASE6 CBX5 CD163 ATP5PB LGALSL PLSCR1 C4BPB SCP2 FGR ANKH LCP1 GABRP TMPO RORA ISG15 CLEC4A KRT19 GADD45B RAMP1 HSPH1 APOC2 PSMB9 HMOX1 SERPINF1 DNAJC12 RHOV LILRB1 ATOX1 PKIB PTPN7 CXCL11 HIVEP3 ARPC4 TCF4 SELENOW MT1H C6orf15 IRX3 ANP32B CIAO2A S100A16 FOLR2 NME1 SLC30A2 ABI3 UBALD2 PSMD1 CLIC1 FCN1 IL4I1 ELOC LTB MMP9 PAXX PSMB3 LGALS3 BATF SAMD9L SDS CALM3 HEY1 CD36 MILR1 PFN1 TMEM250 SERBP1 MCM2 IMMP2L TSPAN13 MSN IRX2 FABP5 COMMD4 GM2A PXK NUDT1 MACROH2A1 EVA1B IL1R2 SERINC2 GSN LILRA1 PTCRA SLC16A10 MUC1 IRX5 ANXA11 CCL4L2 MCRIP2 SLC50A1 FASN TGM2 HLA-DQA1 ACKR4 DAB2 SDC4 ITGA2B IL1R1 EBP PMAIP1 TFAP2A TMEM268 EZR COPS9 COMMD3 ARHGDIB CD59 ANXA1 RGS21 ANKRD22 IL1B KLF5 ARPC3 UCHL5 CALML5 CCL3L3 ERBB3 CCL3 CD24 MYH9 NR1H3 ZFP36 NCOR2 PMP22 PDE4DIP SLC7A11 OLAH COTL1 IL1A TCN1 FCMR KYNU TPM1 AIF1L DOCK8 ENPP2 IL2RA RPS17 KLF6 RGS11 IGFBP2 DDX39A F3 TMEM158 CIDEA PIGR SNRPD1 JAML TPM4 KPNB1 FAM89B BTN1A1 ATP5ME GRAMD1A FKBP1A SLC25A5 ATP5MK DUSP23 NDRG2 ALDOA RGS2 MBD2 MARCHF1 GIPC1 AKAP12 C1QB CCL8 HLA-DPB1 TYMP NR4A3 HIBADH AREG H2AC25 ZYX CENPX CD81 DUSP1 CKB GTF3C6 SPINT2 AKR1B1 LGMN NLRP3 MCUB NT5C RNF213 BRI3 CRABP2 LGALS1 UGCG DEFB1 NCAPG2 CCL3L1 EPB41L2 VASH1 PSTPIP2 PERP ABHD5 NECTIN2 MSANTD3 FGL2 DESI1 HBEGF WIPI1 ACSL1 AZGP1 PDIA6 ARPC2 TPM3 CLEC4E NR4A1 NBDY PELI1 MT1F PA2G4 PSMD12 KRT7 AKR7A2 KCNK1 TNFSF9 RGS1 LSM5 BCL7A TPD52L1 GPX1 CHRDL2 MARCKS ABCG2 FAM3B SEL1L3 MT1G MT1E H2AZ1 PDCD4 EIF2S2 CXCL3 GALM EMP1 ALDH9A1 TLE3 JUN PLAUR TCHH RASSF6 ROPN1B THBD BCL3 CRIP1 SQOR DEK WARS1 TM7SF2 PLIN3 CCR2 IFIT3 HNRNPF CCL4 FCGR2B PGAM1 GNG5 MYL6 ATP5F1A CFL1 MT1M ATP5MJ EFNA1 SAMD9 LILRB2 CEL JAKMIP2 PADI2 CSN1S1 NSD3 MGLL IER2 S100A11 TNFAIP6 MT-CO3 LAIR1 PPP1CA RAB25 LYZ LRRC59 RPL17 NRARP TC2N FBP1 RTF2 C3 KRT15 HAVCR2 ADAMDEC1 BOLA3 CD4 NFIB A2M PRDM1 MT-CYB JPT1 GBP4 MRPL27 CYFIP2 CCL7 RHAG TENT5A MYO1G RTL8C FTH1 VGLL4 PTTG1 ATP5IF1 DIAPH3 MARCO SPCS3 NKG7 MT-ND1 SERPINB9 SPTSSA FIBP TACSTD2 SELENBP1 S100A1 RGS22 SLC39A8 HSD17B2 TMEM107 CST3 IRX1 GCH1 FCER1G SIGLEC10 CES1 ALDH1A1 AGPS HLA-DRB5 PSMB10 ATP5F1D OTOA DTYMK BNIP3 ACAA2 CITED2 GGCT RETN C1QA SNRPG GBP3 GMDS CKLF ALYREF ATP5MC2 IRAG2 ACTR3 BTG2 SELENOH FCER1A TMSB4X TMEM125 SELENOK CDK2AP2 CAP1 PIM1 BCAR1 CLU KHDRBS3 DOCK2 MESD MMP14 TDRD3 EPSTI1 RFLNB MRPS6 GALE POLR1F TST NTRK2 G0S2 VAMP5 IRF4 NPDC1 MT-ATP6 REX1BD SCIN RELB WDR83OS APOE MGST2 OSBPL8 TM4SF1 CD52 CHST2 MAP1A AIF1 OLR1 GPATCH4 GRK3 BSPRY LDLR TUBA1B PPA1 IFITM2 FYB1 SPIB CCL17 PSMA4 TGFBI IAH1 PTGDS CSN2 MGST1 EGR3 UBE2M PDZK1IP1 FOS INSIG1 LDHA INSR CYP17A1 SEPTIN6 WDR1 FXYD3 GRK2 CCL18 NCF1 ALDH1A3 NOPCHAP1 PTP4A1 RASSF4 IFITM3 CLDN8 MATK PTHLH PLAAT4 CD93 ATP5MC3 CHPT1 RETREG1 ATP5PO GNA15 H2AZ2 PLD3 MUC15 MARCKSL1 BLOC1S1 CACYBP ATP5MF ANXA2 PRKDC INHBA KDM6B MUC4 GIMAP4 SELL NUCB2 METRNL KRT71 CDC42EP5 SLC25A37 CCDC167 SOSTDC1 RNF144B GRN CSK LSM3 ITGB8 DSTN RSAD2 TNFRSF12A PSMA7 SEMA6B PTGS2 CSN3 EREG COXFA4L3 HSPB1 TCTN3 BLVRB SHISA8 RAC2 IFI44L ANTXR2 RAB7B SASH3 IL18R1 PRDX2 RAN NBN ANGPTL4 IER3 BAZ1B SPINT1 ATP5PD FABP4 DRAM1 S1PR3 NOP53 OSM TNFAIP2 MAP1LC3A CALHM6 TXNRD1 ATF5 MSC TPM2 TBC1D4 TRAF1 MEF2C CCR6 LRP1 MX2 RAB11FIP1 PLEK H4C3 SLC2A6 PRSS8 CXCL9 CD163L1 PSME2 STING1 ACTB SMPD3 CTSL SINHCAF THRSP GPAT2 BANF1 CCL23 FDPS PHLDA2 CEBPD NUPR1 OVOL1 C1orf162 XRCC5 ID3 CMTM8 S100A9 LY6D PLEKHA5 ERBIN STMN1 GPAT3 GBP2 SNRPB PYCARD ATP5MC1 WDR11 TOM1L1 ENO1 MT2A TMEM273 SRSF9 SERPINB1 IFIH1 METRN GAPDH HSP90AA1 RBM47 IDH2 PRPS2 MRC1 BCL2L11 ELF3 STK24 APOBEC3A PGM1 CXCL1 MKNK2 S100A8 TVP23A EHD1 ASPH BAX ATF3 SELENOS LEO1 GAPT MT-ND6 ZNF331 LY6E ARG2 WWTR1 GPR157 SLC7A5 CLDN7 SMIM22 VIM TRIR RIPOR2 HS3ST2 CD1C TLNRD1 CIAO2B CCDC50 FPR2 TALDO1 NCS1 MT-CO2 MSMO1 CCL2 CCL28 AK4 IL27RA COX8A DBI PSMA5 APIP HRH2 PRDX4 IRF8 LAMP3 PLXDC2 CXCL8 RALY XDH TREM2 PER1 SLC30A1 LTF ACP5 FGFBP1 GBP5 RNASEH2B CA6 UGP2 LALBA ATP5MG TNFRSF11B DST HIC1 SELENOF CALR CHIT1 VCAN KLF4 PYCR1 SOX4 FURIN ATP5F1B SNX9 SPP1 ARL4C S100A13 CLEC5A PRELID1 C1QC SRI CALB2 CAPNS1 SLC5A3 BRCA2 PPP1R14B HMGB1 SELENOT BASP1 RGCC S100A12 TYROBP ID2 ADAM19 DUSP4 VMO1 FPR1 BIRC3 ABCF1 IL18 TMSB10 HMGN3 CD38 RACK1 DUT TNFRSF1B CXCL2 NFKB1 CCR1 EIF5A POU2F2 MX1 CLEC2B CCR7 AGTRAP PPP1R16A CD1E PID1 LGALS12 TRPM2 SCT ENTPD1 CSRNP1 MAF GIMAP7 MFGE8 ATP5F1C SMC1A AP1M2 CCL21 SPINK1 FOLR1 GBP1 SEM1 SLX9 POLR2J3 ITPRID2 FOSB CD14 HLA-DMA C2 MAP3K20 KRT8 IRF1 MT1A HLA-DQB1 LRRFIP1 ARPC5 CDKN1A CCL22 SELENOM CD300E S100A4 OPTN EPCAM PEBP1 IFRD1 IFI6 RNASE1 HLA-DQA2 CHCHD2 VWA1 TMEM163 MYC PPIF CAPG MIDN TCEAL9 CYBC1 STMP1 CORO1A CTSH TXN SDC2 ATP1B1 LILRA4 DUSP6 HERC5 MARCHF11 PSMD8 H1-10 YBX3 ALDH1L1 MAPK13 CDKN1C P2RY6 TSC22D1 PLAAT3 CX3CR1 RGS16 IL1RN RDX IL7R S100A6 EVI2B TUBB VSIG4 PKM RBP1 GPRIN3 PLIN2 MT-CO1 ELOB ZG16B GZMB IL3RA CLDN4 CYB5A NOSTRIN GK CXCL5 CLIC3 STK38L PLAC8 CLEC12A EHF ACTG1 RHOBTB3 YWHAH CD63 GPX3 GCSH CDC42 NDUFAF3 SLK CTSW RIGI MAGIX LGALS2 TNIP3 CBX3 FERMT3 GLIPR1 SLAMF7 MT-ND4 NUCLEOLIN PRPF40A ARHGAP18 GPR183 NEDD9 EGR1 PRKAR2B MACROH2A2 NRIP1 HNRNPA2B1 DUSP5 CD274 SELENOP DICER1 LIPA RAB5IF TNFSF13B KRTCAP3 TXNIP PLPP2 AXL NR2F6 C12orf57 NAMPT LMNB1 HLA-DRA CKS1B RNF130 LYPLA1 CYRIB GJB2 APOC1 MS4A6A LPL GCHFR HES1 TRH CLDN3 ARPC1B SNX10 F13A1 ELF5 ATP5PF MMP19 CD86 TRAF5 RAPGEF2 CCR5 LY9 HSPA1A S100A14 IRF7 RHOH CST7 LDHB PSMD11 MAF1 GZMA LMNA PLD4 NFE2L3 KRT81 SMC4 DUSP2 KRT18 ZBTB10 CHI3L1 TNFAIP3 KLF2 MT1X DAP TUBA1A ANXA3 PMEPA1 LAT PPM1G TIMP1 UCP2 MSR1 GADD45G TAMALIN NINJ1 WSB2 MCEMP1 FABP3 HERPUD1 P2RX7 HSPA1B IER5L TLN1 CD9 RANBP1 ANP32E CXCL10 LILRA5 RUNX3 ADA2 ELAPOR1 CFP MZB1 IL32 HS3ST1 RAD51AP1 CMPK2 CPM CREB5 CCDC88A LIMS1

Column: cep-2024-01585-Supplementary-material-4.csv--gene
Genes (909): RAB5IF EFNA1 TXNIP RTF2 APOE DNAJC12 KRT15 TXNDC17 PDE4DIP IRF7 HMGB1 ATP1B1 GTF3C6 EPCAM VAMP5 MS4A6A MACROH2A1 TBC1D4 PSME2 SAMD9L TPM1 BRI3 LILRA5 METRN DOCK2 IFITM3 LEO1 LAMP3 HIBADH ANTXR2 THBS1 LY6D IFI27 ITPRID2 TRIR RAN COMMD4 GBP3 FOS SOX4 GBP4 HIC1 LMNA CD163L1 APOC2 FCER1A COX8A PLAAT3 PKIB CHST2 ERBB3 OTOA SDC4 CXCL2 NFE2L3 FERMT3 PERP TCTN3 TMSB10 MT1E EGR3 GMDS ATP5PF IL18 PXK FCMR PIGR MUC15 FABP4 EBP IRX5 TMEM250 TUBA1B SLC50A1 RGS1 ADAMDEC1 CXCL11 IER5L GPR157 FIBP H2AC25 CCR1 TXNRD1 REX1BD C2 SELL ARPC5 TNFSF9 PA2G4 TPD52L1 MT-CO3 ACSL1 RASSF6 CTSH WSB2 HSPA1B LCP1 OSM AIF1 SLC30A1 YBX3 HS3ST1 MIDN MEF2C TALDO1 JAKMIP2 HSPB1 HLA-DQA1 CCR5 PLAC8 SPP1 SLK SCO2 HLA-DQA2 IL1A SLAMF7 ELOB FYB1 CCL22 PSMB3 GZMB ARL4C NFKB1 HSPH1 GRK2 DBI CD24 IFI44L ABHD5 CLDN7 SCIN ANXA3 MT-ND6 CCL8 ENPP2 CLIC3 IGFBP2 PGM1 ROPN1B PTTG1 MARCKSL1 KCNK1 COMMD3 RNF213 S100A12 DSTN FGFBP1 OVOL1 C1orf162 PPP1R14B TVP23A CHIT1 SNRPB PID1 PDZK1IP1 ZG16B PPA1 PAXX STK38L GADD45B MAP3K20 WWTR1 ENTPD1 MAP1LC3A TIMP1 DUSP1 PLD4 ALDH1A3 FURIN TMEM125 FTH1 MATK LDLR C1QC GLIPR1 MAPK13 CD63 CKLF F13A1 MKNK2 H2AZ2 HLA-DMA NTRK2 SLX9 S100A9 S100A4 MYC CD300E IL1R2 RTL8C LGALS2 VIM OPTN KDM6B LAIR1 SOSTDC1 MARCO MT1M H1-10 ALYREF STMN1 PFN1 CD1C NOPCHAP1 S100A13 ARPC2 DEFB1 WARS1 BSPRY ALDOA APIP CDK2AP2 ZNF331 GJB2 CKB PTP4A1 NEDD9 PLAAT4 LRRFIP1 MT1F LGMN PRSS8 BIRC3 HMOX1 CXCL5 CBX3 EIF2S2 NKG7 RALY CLEC4E TLN1 RAMP1 INSR CXCL10 PRELID1 DST ATP5IF1 DEK HAVCR2 TXN GK KRT8 GRAMD1A TNFAIP2 TRAF5 MX2 HRH2 ZFP36 CFP CAP1 IL7R CMTM8 SEMA6B JAML FDX1 BCL7A PRDM1 PLSCR1 CCL17 COXFA4L3 EPSTI1 GALE NDUFAF3 MT-ND1 COPS9 SDS ANP32E NFIB DRAM1 A2M WIPI1 SNRPD1 TC2N SDC2 P2RX7 PLEKHA5 ELF5 ATP5F1C CLDN4 EIF5A UCHL5 PLAUR XRCC5 ANKRD22 CIAO2A CALR IFI6 KLF2 IL4I1 NR4A3 PEBP1 FDPS IFITM2 SCT RGS2 DUT HNRNPF FABP5 POLR1F MARCHF1 DUSP23 MUC4 EHF MRPS6 ACTB ALDH1L1 BTN1A1 RFLNB EVA1B JUN IMMP2L CALHM6 CD86 G0S2 ACTR3 SLC39A8 SHISA8 FCN1 IL3RA HLA-DQB1 SERPINF1 MYO1G ALDH9A1 ATP5MC3 CTSL BCL3 IL1R1 LDHA EGR1 PKM ATOX1 C1QA NOP53 MT-CO1 CYP17A1 PADI2 MFGE8 CSN1S1 GZMA PLPP2 SEPTIN6 CCR7 CCDC88A REL SERINC2 MT1A GPR183 MCUB GPAT2 PLXDC2 GPRIN3 HLA-DRA MMP9 FGL2 TNFAIP6 CCL18 HSD17B2 SNX10 CREM CCDC167 IDH2 HLA-DPB1 CLEC12A RNF130 KRT18 ALDH1A1 ZBTB10 MMP14 IFIT3 IRX3 UBALD2 RAB7B ELAPOR1 TNFRSF12A CBX5 CXCL8 CIAO2B METRNL CEBPD CD52 FOSB CYBC1 NLRP3 ASPH HES1 ATP5F1D GIPC1 H4C3 ERBIN S100A1 STING1 FXYD3 CALM3 TAMALIN CCL4 INHBA SLC25A37 RELB C4BPB CRABP2 SELENOT PSTPIP2 RNF144B APOBEC3A RNASEH2B TMSB4X PPP1CA CYRIB ATP5F1A HS3ST2 PER1 NME1 UCP2 TLNRD1 PGAM1 SH3BGRL3 CSN2 ARPC1B ANXA1 MZB1 TUBA1A DUSP5 ARHGAP18 TCEAL9 UGCG BASP1 SPCS3 THRSP PTGS2 SRSF9 GABRP GPX1 ENO1 NCS1 ID2 VWA1 SPTSSA ATP5PB CYFIP2 IL32 HERC5 NDRG2 ANKH S100A8 TCN1 RAC2 VCAN CSRNP1 ANGPTL4 CX3CR1 S100A14 AGPS MAF CIDEA AXL CCL2 CHRDL2 CALML5 AREG MUC1 PTCRA CMPK2 JPT1 TNFSF13B SEM1 CFL1 RHOV PMP22 ADAM19 CYB5A FCER1G AK4 NBDY CRIP1 S100A6 PMEPA1 MT1G YWHAH APOC1 CHCHD2 CD36 NPDC1 SLC7A5 ABCF1 CCL7 LRRC59 SEL1L3 NT5C CD93 NSD3 LSM3 MT-CO2 TUBB6 ABCG2 CLIC1 CD3E RGCC ARHGDIB CCL3L1 TNIP3 PHLDA2 MCM2 CEL TM4SF1 SPINK1 MCEMP1 CCL28 SMC1A HSP90AA1 DAP KHDRBS3 CES1 SNAPC1 MX1 RNASE6 GIMAP4 LTF IL1B PRKDC MT1X NRARP CCL3 ANP32B KLF6 GAPDH LILRB2 RACK1 TPM3 GCH1 RHOBTB3 HNRNPA2B1 CLEC2B NCOR2 CITED2 TDRD3 CST7 CXCL1 GNG5 GBP5 FASN CST3 FKBP1A TMEM268 STMP1 TMEM273 LRG1 LGALS1 MILR1 HERPUD1 FOLR1 SNRPG DUSP2 CACYBP IRX2 ATP5MC1 CA6 TNFAIP3 TOM1L1 COTL1 TMPO TMEM158 MYL6 GRK3 ATP5F1E PDIA6 CSN3 PRDX2 MT-CYB TPM2 AKR1B1 SPINT1 H2AZ1 IL27RA GGCT NCF1 PSMA4 VASH1 DUSP6 RAB11FIP1 PTHLH LILRA4 AGTRAP TRAF1 CDC42EP5 CHI3L1 PSMD8 MT-ND4 RANBP1 CDC42 C12orf57 HEBP1 SELENOF IRX1 SMPD3 PLIN2 CD9 ATP5PO SPIB KRT19 NR2F6 SLC7A11 PRKAR2B EZR ACP5 AKAP12 NECTIN2 PSMA7 CCL4L2 IER3 CPM TCHH MGST1 LILRA1 HSPA1A PRDX4 RSAD2 RETREG1 PYCR1 APOL3 TNFRSF1B RUNX3 HMGN3 ATP5MG SERBP1 VMO1 C1QB NINJ1 CLEC5A EREG NR4A2 NAMPT EHD1 FGR INSIG1 TFAP2A VSIG4 CLDN3 MAGIX FCGR2B IFIH1 SPINT2 TYROBP ATF3 TACSTD2 PSMA5 IL2RA GCHFR PTMS PLIN3 PDCD4 RETN BRCA2 PLEK CDKN1C TGFBI NUDT1 ATP5MK POU2F2 DICER1 SELENOP ATP5F1B AZGP1 CSK CKS1B NR1H3 NUCB2 FAM89B RIGI ITGB8 CLDN8 ARPC4 LDHB KLF4 SIGLEC10 PIM1 CD163 NBN PPIF RASSF4 IRF4 APOBEC3C IRF8 KRT7 SERPINB9 TYMP SLC2A6 S100A11 CCR6 RHOH RIPOR2 MARCKS SLC5A3 CHPT1 RORA RNASE1 POLR2J3 FCGR3A SELENOH KPNB1 GBP1 LYZ IL18R1 THBD PTPN7 IFRD1 MBD2 STK24 RPL17 MGLL SERPINB1 ANXA2 LILRB1 CDKN1A SQOR CD59 SRI DTYMK ADA2 GCSH FPR1 BAZ1B LY9 MT-ATP6 GSN ARG2 PYCARD CD274 CTSW SMIM22 BLVRB WDR83OS CAPG TREM2 SINHCAF GPX3 ATP5ME IAH1 SELENOM TSC22D1 XDH LMNB1 RBP1 CLU CREB5 HBEGF DIAPH3 KYNU LALBA GPNMB PRPS2 XAF1 GIMAP7 IRAG2 CXCL9 MSC VGLL4 CLEC4A PSMB9 UBE2M AKR7A2 MT1H PSMB10 CENPX EMP1 LY6E C6orf15 LPL SMC4 MMP19 TMEM107 CD1E MRPL27 SELENOS S1PR3 CD14 FPR2 KRTCAP3 ELF3 GALM SELENOW HLA-DRB5 LIPA BANF1 RAB25 TM7SF2 PLD3 TSPAN13 GRN LGALSL NUCLEOLIN TCF4 DAB2 TLE3 ATP5MF AP1M2 TPM4 ATP5MJ MRC1 LGALS3 DOCK8 PMAIP1 CCDC50 NRIP1 LIMS1 TFRC GM2A MESD ISG15 TST FOLR2 NR4A1 BNIP3 ABI3 KLF5 SELENOK ATP5PD MCRIP2 MSMO1 ACAA2 ZYX SASH3 MYH9 NOSTRIN OLAH ATP5MC2 BOLA3 RPS17 PTGDS PPM1G CD81 BCAR1 GPATCH4 S100A16 NUPR1 TUBB CALB2 BAX MSANTD3 MSR1 SAMD9 AIF1L UGP2 IL1RN RBM47 ACTG1 TNFRSF11B IER2 LSM5 ATF5 ELOC RNASE2 PSMD1 CD4 BTG2 PPP1R16A GAPT CD38 GNA15 SCP2 FABP3 CAPNS1 OSBPL8 SNX9 JCHAIN DDX39A RGS16 SELENBP1 C3 DUSP4 HIVEP3 CORO1A TM4SF19 CCL3L3 MAP1A BATF WDR1 ARPC3 GBP2 FBP1 SLC30A2 SLC16A10 MT2A MGST2 TENT5A RDX RAPGEF2 GPAT3 MSN HEY1 RAD51AP1 SLC25A5 TGM2 BCL2L11 FAM3B CCR2 HMGN2 BLOC1S1 P2RY6 LAT ID3 LTB PELI1 EPB41L2 CXCL3 DESI1 GADD45G TRH IRF1 OLR1

Column: cep-2024-01585-Supplementary-material-8A.csv--genelabels; cep-2024-01585-Supplementary-material-8B.csv--genelabels
Genes (788): SPP1 PARP14 ODF2L MALT1 SLFN12L RALGAPA1 PPP2R2D TBC1D2 VPS13C NCS1 RC3H1 IL2RG CLTC GNB1 AQP9 CDC27 TREM2 CCL4 FUS RPL15 TUBB MT-ND3 GNG5 STAG2 METTL26 GLCCI1 RRP36 STAM PPP2R5C BBX SMG1 CCND2 AVL9 HNRNPA2B1 MAF SDCBP CTSL CCR6 PDCD4 RCSD1 MYCBP2 CD14 CD81 ZC3H11A SMG6 DDX39B HSH2D CXCL2 GRN ATP5MC1 STK4 ELOC ARGLU1 CXCL3 HSP90AB1 CD3E CEMIP2 PLA2G7 HNRNPH1 EXOSC6 ARMCX6 DMTF1 LDLRAD4 PSAP RPL27A ETS1 GPCPD1 GBP5 RBM39 REL MYADM DDX6 EMB SETD1B ATOSA ANKRD12 FOXP3 CCPG1 FOSB NIPSNAP2 IL2RA ADA2 BLTP2 USP34 THOC1 NSD3 RESF1 BLVRB RPLP2 ANKRD11 COPS9 AAK1 PKN2 EEF2 TRAPPC10 CSN1S1 PHF3 CCL3 MAZ ARHGEF1 APBB1IP CRIP1 CREM STIM2 DDX18 UBR5 TMSB4X MTPN SKIC3 KMT2A TUT4 RBM25 NAP1L4 CDK5RAP3 TENT5C SENP2 NIPBL TNRC6C SRSF7 MT1X TNNI2 CTDNEP1 ROCK2 ANTXR2 SCO2 YPEL3 SIRAL2 PAK2 HSD17B11 LALBA POLR2A CORO1A SAMD9 ACOT9 PYHIN1 LYZ H3-3A SPOCK2 CEP350 ATP5MC3 ATP8B2 TMF1 BCL11B VPS51 GPRIN3 CNTRL TGFBR2 EEF1B2 PACS1 IRF9 MECP2 METRNL KMT2C TRPS1 NUB1 NCK2 HIPK1 MBD2 USP15 MPRIP STK17B RETREG2 BLTP1 CASK UTRN TLNRD1 STAT2 OSBP GPNMB LBH ZNF292 RPL31 ARFGEF2 DCXR SYTL3 NAPA PDE4B CCNT1 SRSF11 RTF2 SNRPD2 DHX9 GNAS FRYL MBNL1 DHX30 N4BP1 IFITM1 ANKRD36B CSN2 NIBAN1 CSNK1G2 RPL4 HIKESHI NSA2 MT1G NUPR1 GABPB1 USP16 NBEAL1 RUNX3 SHFL BCL2L11 BRD2 DNAJB14 MT-ATP8 MRPL1 SLC7A11 MT-CO3 SNW1 BCL2 TOP1 CSN3 PPWD1 SGK1 CYLD CEBPB SELPLG CIAO2A TRAF5 CDK12 PRP4K PTPN22 NFX1 LY6E SRRM1 ACP2 FAM133B MAP2K2 FYB1 U2AF2 SELENOP H2AC20 RPS6 CBLB TENT2 ATRX ATP5MG H1-10 RPS17 VEGFB IL1B RAB1A A1BG PPP1R10 CD82 SKAP1 ZFPM1 ARHGAP45 RPS10 SMCHD1 USP47 ANKRD36 APOE FUBP1 NFKBIA ENTPD4 KAT6A YWHAZ SRPRA CNOT6L NKTR MT-CO2 CD226 MT-ATP6 ATP5F1E MT-ND5 PCNX1 ATP5F1C BANF1 NOP58 MT-CYB PNRC1 RNF19A PPP6R1 CNBP SUPT4H1 DNAJA1 TMEM238 TAF10 ATP5F1D SEL1L3 LSM6 RPL35 ATP5MK MMP24OS MXD4 SLFN5 CD9 ELOB MACF1 RBBP6 ARL5A GTF2I SUZ12 HAUS3 TPT1 UBC MCUB GPX1 TAOK1 HERC2 JPT1 PAXBP1 CSKMT SP100 SERPINB9 SIK3 NINJ1 HNRNPA1L3 UBA6 CYP27A1 KRT19 CHMP4A HSP90AA1 TMED2 SINHCAF TENT4B ATP5MF FYN GOLGA8A JMY CCNK OXNAD1 RAD50 BDP1 STMP1 UBR1 FOXO1 LUC7L3 IK SDE2 ARFGEF1 TGFB1 NBPF19 MESD CD247 CDK6 KLF2 SIPA1L1 CHD3 KBTBD2 RSBN1L BUD23 ITGA4 MX1 XRN1 ALOX5AP PNP ATP5F1B PPP1R12A RBM26 CYFIP2 ARL4C RCAN3 KDM2A CYP20A1 PRPF38B CWF19L2 DOCK10 CEP85L SMIM26 ZMYM2 BPTF FCGR1A ATP8A1 MCRIP1 FGR RPS26 TLE5 DUSP23 SPATA13 DUS1L RIPOR2 RPL21 ATXN7 NUFIP2 ADIPOR1 NFATC2IP ATAD2B SMARCE1 STK10 RASA2 RPAP2 POLR2J3 RAB8B TRIM38 FTH1 AKR1A1 PCM1 ICE1 LLPH AHNAK SNX10 KLF4 CD3G MDFIC RASGRP1 BOD1L1 H1-3 LRRC75A TRA2A CBX4 NDUFAF8 SRSF10 RAPGEF1 PHKB SCAF11 PPM1G CFLAR DDT BCLAF1 REX1BD SAMSN1 CALM1 PRDM2 RPL37 BABAM2 NOP53 PLD3 SON NCF1 SRRM2 EFCAB14 PREX1 BRD1 RAD21 NPL SELENOK ACTG1 NUCKS1 IDS RTRAF NUCLEOLIN SEM1 BRD7 AKAP13 DIS3 DIAPH1 CLPTM1L MIER1 ATP5MC2 QKI PTEN DHX36 KRR1 RPL7 MT1E S100A9 LRRC58 SLC66A3 PRXL2C ACTN4 MT-ND6 FOS KRT7 CTBP1 CTSB NFATC3 ATP5PD ICAM3 EZR RPS20 SLC39A10 UQCR10 BRD9 ARHGAP15 IL7R IKZF3 MYBL1 WASHC3 COA6 ROCK1 ZC3H13 CDK11A PRMT2 ARID4B SMIM30 LIPA SELENOW THRAP3 ATP5ME UIMC1 MT-CO1 ASH1L PDE4D PRRC2C ADGRE5 HELZ RFC1 RAB5IF PNN OGDH MT2A ACAP1 DDX5 FNBP4 DDX46 SELENOS METAP2 ZNF644 IRAK4 DDX17 YME1L1 CUL3 EPC1 SELENOF PLEKHM1 IRAG2 ATP5PF ATXN7L3B ARIH1 IQGAP2 ERO1A PAXX BICDL1 NPIPB5 MNDA CDK11B GNAI2 EIF4EBP1 RNMT AGGF1 UBR4 SP140 SMC1A SYNE2 SMC5 CLDN4 ZCCHC2 SF1 CMIP NSMCE3 PRRC2B GSPT1 OSBPL8 TNIK RFLNB CCL2 RPS24 SMAD7 SMIM29 HNRNPD WWP1 NBEAL2 OAZ1 PARP8 ABHD17A LAT CITED2 UVRAG SELENOH ERBIN JAK1 YTHDC1 PHC3 GRK2 ATP5MJ NDUFV2 ZRANB2 MT-ND1 GAK OTULINL ATP5PO CTSW H1-4 NCBP3 CDC42 YBX1 PHTF2 RPL13A FAM107B FAM111A FABP3 DENND4A OGA ARAP2 RAMP1 FOXN3 RPSA FBRSL1 IRF4 RNF213 MIDN APOL6 PFDN5 MAFB NASP SELENOT FTL HLA-B YPEL5 NCOA7 CREBRF ATP5F1A UBE2Q1 RB1CC1 DUSP5 NUDT3 GPR155 HLA-F CELF2 SPG21 OTOA EIF3A ZFC3H1 APOC1 MITF FBXW7 TGIF1 SNX9 KMT2B NCF2 PITPNC1 SF3B1 PLIN2 ANKRD44 PTPRC ORMDL1 HERC1 SLC11A1 VSIR YY1 UBE2M COX7A2 DIP2A CCL3L3 LY96 RPL36AL SAMD9L TXNDC12 IER5 DDX24 ARID2 FAM117A TPR SPTAN1 AKAP9 EIF5 DGKA ZBTB1 TAMALIN ACAA1 MT1M NFKB1 AHR TERF1 ZFR EP300 SYAP1 ATXN1 PIK3R1 CD2 NUP210 RBMX TMEM147 TYROBP GOLGA8B RNPEPL1 TUBA1A PIM1 DYNLL2 GLS PTP4A2 BCL2A1 RPS11 ATP5IF1 MT-ND4L PURA RPL22 SQOR MYH9 PDE3B GOLGA4 CYB561A3 TRIR R3HDM2 ANKRD36C CLINT1 RSRC2 SDC4 MPHOSPH8 DNAJC21 TET2 CD36 H4C3 UHRF2 CIAO2B MT-ND4 ACP5 ARL6IP4 BEST1 PPM1K FLNA RACK1 SYNRG SERTAD1 AKNA PTMA KIAA0232 IKZF2 CASP8 JUND MAP4K4 CCL3L1 PSIP1 TMEM154 HAPSTR1 NR1H3 SORL1 PTP4A1 INTS11 TOMM7 EZH2 PLCG2 RSF1 PLEKHA2 TRIM28 OTULIN XAF1 ATP5PB IER3 GLUL RPL7A RPS21 LTA4H NBDY SYNE1 PTPN1 GOLGB1 DDX3X IRF2 URI1 EIF3E CD24 ZC3H18 CARD8 CDK13 LUC7L ITK CTLA4 RSBN1 SMAP2 CDC40 PTBP3 P2RY10 WDR83OS PDS5B ARID4A RABGAP1L EIF2AK2 NAXE EIF4A1 ALDOA S100A6 FAR1 GPX4 U2SURP WDR26 MCRIP2 UBALD2 SOS1 UFD1 CD27 TLE4 CDV3 CYBC1 UBE2S SEPHS2 P4HB ALYREF OGT TIPARP MSI2 CREG1 PBXIP1 SPNS1 UPF2 GCC2 AFF1 SLC38A1 DUSP2 MGST1 TLK1 NHSL2 CXCL8 IL2RB MTR
